Paper: PMC5637244
Source: Rummagene, which extracts columns of genes from supplementary tables. Genes are given as human symbols even where the study used another organism, and not in the table's order.

Column: tpj201726a.nxml--Gene
Caption: of new treatment strategies. The results suggest that genetic variants in CTCN5, NUBPL, PD2D2, EYA**4**  Proposed functions of selected polymorphisms that are identified in GWS or meta-analysis as associated with treatment response in RATRAF1NLRP3NFKBIBTNFRSF1BFCGR2A
Genes (5): FCGR2A, TNFRSF1B, TRAF1, NLRP3, NFKBIB

Column: tpj201726x1.docx-2-Gene
Caption: Click here for additional data file
Genes (19): TLR10, IKBKB, IRAK3, IFNG, CHUK, MAP2K6, CD226, TLR1, NFKBIB, FCGR3A, TNFRSF1B, TLR5, MAPKAPK2, FCGR2A, PTPRC, AFF3, RPS6KA5, NLRP3, TNF

Column: tpj201726x1.docx-4-Gene
Caption: Click here for additional data file
Genes (14): TRAF1, MED15, NFKBIB, FCGR2A, CNTN5, GFRA1, WDR27, TNFRSF1B, NUBPL, IRAK3, PTPRC, EYA4, PDZD2, NLRP3
